Paper: PMC6831695
Gene lists read by software from the paper's tables and supplementary files (Rummagene). Names were converted to human gene symbols, whatever the organism studied; row order is not kept.

Column: 42003_2019_Article_618.nxml--ID
Caption: the DEGs to previously reported cellular markers (Fig. 2d, Supplementary Fig. 3, Supplementary Data **1**)  Summary of clusters and expressed genesC0C1C2C3C4C5C6C7C8C9C10
Genes (8): C6, C7, C2, C9, C3, C5, C12orf57, C4A
